Paper: PMC12608856
Gene lists read by software from the paper's tables and supplementary files (Rummagene). Names were converted to human gene symbols, whatever the organism studied; row order is not kept.

Column: ijms-26-10596.nxml-Table_2-Symbol
Genes (9): ACTN1, ACTR3, CTSS, GAPDH, HSPA8, MSN, PGD, PGK1, SERPINA1

Column: ijms-26-10596.nxml-Table_6-ID
Genes (7): DRC8, ERAP2, GMPPA, MYADM, RUVBL1, SKAP2, SLC38A2
